Paper: PMC9822106 (part 94 of 178)
Source: Rummagene, which extracts columns of genes from supplementary tables. Genes are given as human symbols even where the study used another organism, and not in the table's order.

Column: pcbi.1010761.s009.xlsx-Epi_GEMs-V2858
Genes (47): GPC3, TMEM131L, TMEM91, SLC35A1, CEP135, IQCB1, PYGO2, ARID3A, VPS52, SUCO, CYB5D2, MAPRE2, ANKRD36, HERC5, RAB4B, ATXN2L, WDR27, MYB, PARP16, WDR73, LBH, ATM, TREM2, SPATA33, MLYCD, ZNF234, APOBEC3F, TMOD2, CSGALNACT2, ZNF101, TRIM11, BEX4, UBE4B, KLK8, LRIG1, KAT8, ASXL1, ZNF561, NOL10, CBLL1, CISH, FBRSL1, ATG2A, EXOC2, PIK3C2B, CCNK, INPP5A

Column: pcbi.1010761.s009.xlsx-Epi_GEMs-V2859
Genes (47): OSGIN2, RBM12B, QRSL1, ARHGAP25, SLC8B1, DLC1, SMAD5, SLC35A1, MIGA2, CHML, FPR3, FBXL17, ATXN2L, RNASEL, DNAJC13, ARHGAP11B, IL2RA, NOMO3, SYNPO, MARCKS, SELENOM, SMCR8, CAMK4, SNX13, DPY19L3, CEPT1, XPO4, ZNF354B, NCOA7, DRC8, LY6K, SESN3, CLEC11A, SENP7, BMF, ZBTB38, MTG1, BCL9L, FLCN, BLTP3B, XPO6, KLHL12, ZNF407, SPG11, EMILIN2, KYAT1, MTA2

Column: pcbi.1010761.s009.xlsx-Epi_GEMs-V2860
Genes (44): RALGAPB, GALNT11, CCR10, MIDEAS, SMPD3, EIF4E3, ZCCHC8, APC, STK11, ALDH1A1, SOX18, SEMA3C, HSPA1B, MTRFR, LOXL1, FNDC3B, PHKA2, ZBTB16, SPATA33, FES, THRA, CNPPD1, NEDD1, TRMO, TMEM245, OXNAD1, SOCS1, C2CD3, CITED2, ZNF398, SPATA13, FXYD7, PIK3C3, MORN3, FASLG, ANKAR, UNC119, ELMO1, NAPEPLD, AK9, DUSP5, RPUSD2, KRT16, DES

Column: pcbi.1010761.s009.xlsx-Epi_GEMs-V2861
Genes (44): POFUT2, RAB27A, PGM2L1, SMNDC1, WDR83, CD59, MYC, SPATA20, CSAD, FXYD6, DCP2, EXOC6, DIS3L2, LMTK2, CNN3, TRAPPC10, EHF, MED29, RUNX3, UVSSA, NOL10, NTNG2, LENG1, PRR14L, PRR5L, SPRTN, TAF1C, SPIDR, FLVCR1, CCNK, POLM, SCPEP1, DNASE1L3, CD302, PTCH1, ANKDD1A, BACH2, CAPN10, BROX, PIK3C2A, RRAGB, SLC15A4, ENPP5, TBCD

Column: pcbi.1010761.s009.xlsx-Epi_GEMs-V2862
Genes (46): NPRL3, POU5F2, TCEAL9, EIF5A2, PPP1R3D, DLG1, PRR5, IGHMBP2, GLCCI1, PITPNM1, C12orf75, NCF1, C19orf47, LIPT2, TMEM170A, PPP1R10, IGFLR1, CMIP, ZNF333, WDTC1, PILRB, AZI2, KHDC4, WBP1, SH2B2, ZNF25, CTBP1, ELF4, PAXIP1, CDKN2A, KAT2B, KDM3A, TAB3, AP1AR, FUOM, TET2, RHBDD1, ZNF528, HEATR3, SBNO2, INTS1, PCOLCE, COG3, POLD4, ZNF668, TGFA

Column: pcbi.1010761.s009.xlsx-Epi_GEMs-V2863
Genes (40): ARL5B, ADAM12, PHTF2, FDCSP, ABCC1, ZNF845, ASB7, ITGA2, ZMIZ1, FHIP2B, ZNF517, GMFB, PPP1R15B, ORAI2, JAG2, C1orf54, GALNT2, SLC25A26, ARHGEF15, ANKFY1, FBLN2, STMN3, SDC1, PDGFRA, CWC25, TMEM91, ENGASE, INTS3, SLC35E3, MCM3, CD14, RNF19B, SUGCT, GABPB2, BHLHE40, PPP6R3, WHAMM, ZNF275, C3orf38, TPK1

Column: pcbi.1010761.s009.xlsx-Epi_GEMs-V2864
Genes (43): SERP2, AFTPH, LZTR1, STIM2, TBC1D4, TRIM39, FAM13B, AGO1, UBXN11, ETV2, JDP2, RIT1, POLR2A, SLC35A1, NOL12, RABGEF1, ARL17A, TRIOBP, DCLRE1C, OSTM1, PEX26, ZNF136, RAD51D, TIPE1, NAPEPLD, ERO1B, ZDHHC20, TLR4, IFI27, SPATA20, ADGRF5, ACOT7, INPPL1, LSM14B, RND1, PILRB, FBXW7, SYNC, ZFX, TBC1D14, HASPIN, ELMO2, SUPV3L1

Column: pcbi.1010761.s009.xlsx-Epi_GEMs-V2865
Genes (43): IL32, DUSP28, C12orf76, MTMR12, ERCC5, HSPA1A, KANSL2, GAK, IST1, UPP1, CDK1, TLR5, COL13A1, CLMN, TNFRSF25, STYX, ZC3H12A, CUL2, QRICH1, PCMTD2, ZYG11B, RAD54L2, YTHDC2, RRN3, SMPD1, CRYZL1, SLAIN1, ATP1B1, TUT7, TENT5C, ABHD13, GK5, TOR1AIP1, ZFYVE26, APOLD1, ABI3BP, CDKN2D, NSUN3, DUSP23, HACD1, BMI1, APBA2, CCNK

Column: pcbi.1010761.s009.xlsx-Epi_GEMs-V2866
Genes (38): CXADR, LARP4B, DHX58, NINL, CAPS, MAML3, LTA4H, FBXL3, RNF146, SNX13, SLC18B1, APOA1, RHPN1, METTL15, BRD3, R3HDM1, ZNF284, CENPM, SIRT1, FHIP2A, IST1, ARAP1, TTC38, GSR, NLRX1, TMED8, SPINT2, MZF1, SUCO, AGO4, COL13A1, GK5, DMAC2L, KDM5C, TSC1, BOD1L1, MSL1, LRRC27

Column: pcbi.1010761.s009.xlsx-Epi_GEMs-V2867
Genes (46): SKIC3, G0S2, TLR2, NEK7, NR4A2, FHL3, ZNF592, DUSP14, ZSWIM6, ZSCAN26, STX17, ZNF432, TMEM120B, DENND10, CITED2, C2orf69, MT1E, NPDC1, TLR4, RPS3, PPP1R3B, EPHA1, UBE2G2, ZNF234, ZEB1, TRAPPC14, TATDN2, PHTF1, MUCL1, TMEM176B, MYO1F, ETV3, POU2AF1, PPP6R2, MIOS, ZMAT3, TMPRSS11D, PHF7, AHNAK2, CLEC4D, FBXO28, CRY1, CD38, PDPR, MLXIP, ADM

Column: pcbi.1010761.s009.xlsx-Epi_GEMs-V2868
Genes (44): ZC2HC1C, ZBTB1, WDSUB1, CISH, CITED2, OSGIN2, DIS3, MYO1F, PHLPP2, RNF103, METTL22, ELF3, LAG3, MED13, TENT2, NFATC2, FXYD3, S100A13, TYROBP, ARHGAP18, SQLE, NEK8, ATF5, AP5M1, TSGA10, IGFBP3, ZNF506, TMEM116, TBC1D10B, PRKACB, ABCB7, CTSB, FAM219B, AKAP17A, C2orf42, RNF39, CYB5R1, PTCH2, PHF8, TNC, FGL2, FOSB, DLG4, IL17A

Column: pcbi.1010761.s009.xlsx-Epi_GEMs-V2869
Genes (46): GZMB, TRMT10B, KIAA0040, GLMN, LAYN, RNF41, CD40, MED1, SCYL3, RARA, PGPEP1, LENG1, LILRA1, PIGB, MPZ, ZNF747, POLR1F, EIF3C, TAF6L, RCN3, BRCC3, NR4A2, ARHGEF7, ADH7, SLC25A26, C11orf71, POLRMT, GAN, DDX19A, IRF9, LTA, LYRM9, MFGE8, FHOD1, TBC1D24, FCGR1A, SLC23A2, ACACB, PRKRIP1, ZNF420, ATXN7L1, PURB, KRT18, SGK1, DCP1A, BRSK1

Column: pcbi.1010761.s009.xlsx-Epi_GEMs-V2870
Genes (47): ATP13A2, POGK, ZNF865, TMX3, ATXN7L2, GGA3, ZNF263, ZBED4, GTF2IRD2B, IL6ST, BATF, KLF16, ARSA, CARS2, VCPIP1, SRGAP3, PRKD3, YOD1, DIPK2B, IKZF5, PREPL, TRAF1, CD81, MRPL1, KLHL15, ARID1A, UGGT1, CAV1, PCID2, SLC25A44, MON2, DSTYK, ING5, THAP5, MZF1, RNF169, IL1R2, ATG9A, UBE2W, KIZ, RIN2, POU2AF1, ZFYVE27, NAB1, KLRC2, SEC24D, FANCA

Column: pcbi.1010761.s009.xlsx-Epi_GEMs-V2871
Genes (44): ADAT1, ARID3A, HSPA2, FKBP15, DENND3, CCDC82, CASD1, NRP2, AP4E1, ANGEL2, CCDC91, BANP, ZNF16, QTGAL, ORMDL3, MTG1, PPM1M, USF1, ATG16L2, ZDHHC7, MEF2A, GCA, RPS3A, DIP2A, PIK3C2A, AMMECR1, TIGD1, CDK19, FOXN2, ZNF548, CERT1, RIC3, TRMT13, CEP250, PCDH17, FBXO42, MCRIP2, IL24, BRCC3, NPHP3, EMB, STX12, HTT, ORC2

Column: pcbi.1010761.s009.xlsx-Epi_GEMs-V2872
Genes (45): CAPN15, TMOD2, OTUD5, ZNF526, LTO1, POLL, DRC12, DUSP4, PAXBP1, SRGAP3, ZHX3, GABPA, ARMH3, ATG13, AMPD2, CHERP, VPS13D, ZNF587, TUBE1, HCFC2, DUSP5, ACCS, NQO1, CDKN2A, CPPED1, CSNK1G3, ZNF141, ANKRD27, DUSP6, NMT2, HPS4, RASD1, ANKRD36, IRAK3, ADAP2, HARBI1, AGO4, ALG6, VAMP4, DTX3, EPHX2, PPIL2, ZNF566, MLLT3, LPCAT4

Column: pcbi.1010761.s009.xlsx-Epi_GEMs-V2873
Genes (46): ZNF345, CBLL1, TMEM87B, EIF5A2, EHMT1, VPS13C, PLEKHG2, HDIP1, ZFP90, KANSL1, SULT1B1, FOXK2, SMYD4, FBXO42, GPX1, PRRC2A, ZBTB14, PRRT3, SLC39A10, ASTE1, NOL10, JMJD6, DNAJA4, FKBP11, HOXD8, IVL, KBTBD3, DNAJC27, LTC4S, ZNF16, HDAC7, NEK7, FCSK, IRAK1, PDPR, ATXN2L, DCTN4, CDK12, CEP162, KDM6B, ANGPTL2, PYROXD1, CAMK1, LYAR, CEP350, HK2

Column: pcbi.1010761.s009.xlsx-Epi_GEMs-V2874
Genes (45): ZNF445, UBE4B, ACSL4, LYPD3, CUX1, RBM22, COL5A3, ZNF320, NSG1, TP53I11, ZNF526, ZFP62, GNG11, CTSC, HOOK3, OPRL1, ZC3H7A, FNIP2, MBD5, UBE2G2, FDXACB1, INTS15, ZNF487, PHLDA2, PBX3, CNBD2, MAN2A1, DUSP4, CIC, AP5Z1, DYNC1LI2, SH2B1, LIG4, HLX, FAM117A, SGMS2, BACH2, ANKRD52, ZNF652, CNEP1R1, ETV3, FKRP, FBXO3, MTERF1, TMEM154

Column: pcbi.1010761.s009.xlsx-Epi_GEMs-V2875
Genes (44): RNF103, TRIM11, GNPAT, TRIB1, ARL8B, CTDSPL2, GFOD1, ABL2, IREB2, PLEKHH2, RMND5A, C2, TEP1, FGFBP1, ZNF439, CHORDC1, PHKG1, U2AF1, SETDB1, SCO2, ZBTB7B, RLN2, ZNF701, TENT5C, CFP, NOCT, CA13, UBE2G2, STAB1, CAMK2D, RBL1, TFE3, ABCB10, VCL, SLC25A26, KIF1B, RFX7, MVD, ARAP1, CYP3A5, RLF, RANBP10, HK2, FBXO38

Column: pcbi.1010761.s009.xlsx-Epi_GEMs-V2876
Genes (45): ARMC2, S100PBP, ZFHX3, TTC21B, HAL, SMG6, SLC38A9, CSF1, AP4E1, SOCS1, NEDD9, DYNC2I1, ZNF792, LENG8, TPM1, IL24, MT1M, FBLN1, TMEM154, FSAF1, SBF2, TENT5A, NRL, PILRB, GPATCH1, ABR, EED, RAF1, H1-2, KCTD12, SFI1, MAP4K5, CHMP6, YTHDC2, KRT5, FBXO31, IL4R, SIK3, S100A16, FMO4, SH3BP2, ZC3H12D, RP9, MICB, IER3

Column: pcbi.1010761.s009.xlsx-Epi_GEMs-V2877
Genes (47): ZNF680, HOXB2, LTBP4, UBASH3B, SMYD4, C11orf96, ARMCX4, C3orf62, IFFO1, ZNF74, AHR, RERE, INTS3, KIN, PROSER3, FBXW4, LAMC1, SESN1, WDR59, USPL1, MAN2A2, UHRF2, CEBPA, RCBTB1, CTSD, PHF3, MTHFSD, TRIM4, FBXO42, ZNF562, NCALD, BLOC1S3, CDK10, SAMD9, GNG4, DCAF8, PBX2, MTG1, CCL3L3, MMP14, LAMB2, PASK, ZNF507, NOTCH3, CAPN7, AGA, ANKRD36C

Column: pcbi.1010761.s009.xlsx-Epi_GEMs-V2878
Genes (47): CORO1C, RALGAPB, ARHGEF37, DUSP28, ZNF778, COMP, SLC17A5, TRIM35, PHC2, DUSP22, ULK3, LAMC2, FGF4, ACOT4, FBXL17, TRIM39, EGLN1, BRAF, GTPBP10, C2CD3, ZZEF1, APOBEC3F, TMEM267, HOMER1, GCLM, SYNPO2, OTUD7B, LOXL1, PTPRJ, NRG1, INTS6L, VPS13B, ETV7, CCNY, XRN1, FBXW8, SLX4, MON1B, FHIT, BMI1, CFAP410, RELT, EIF2AK3, NID1, PLAAT2, NIN, SLC9A8

Column: pcbi.1010761.s009.xlsx-Epi_GEMs-V2879
Genes (43): ARMCX4, SPEN, VPS18, RPS6KB1, KLHL8, ZNF385A, NT5C2, DIP2B, MCOLN1, EZH1, SERPINB8, SPG11, TTC21A, CSGALNACT2, ABCD4, GLYR1, FHIP2B, DENND11, ZNF274, TWIST2, RAB1B, HCFC1, RNF216, HSP90AA1, CD55, POLG2, SNRK, KHDC4, CLOCK, ZNF813, TMEM161B, ASB8, ZBTB43, ADHFE1, NEK7, SVIL, TGFA, STK11, HHAT, IRF5, ZDHHC18, DNAJC10, IDE

Column: pcbi.1010761.s009.xlsx-Epi_GEMs-V2880
Genes (45): RUBCN, SOCS7, NTRK1, KIF22, AGAP9, GAS6, PATJ, EEIG1, TBCD, BTAF1, RADX, YY1AP1, BCL2L1, NOCT, H1-4, CCL5, CUL4A, CAPG, ZNFX1, ZBTB1, PRR12, CA9, PPP2R2B, ZNF703, MBD6, IGF2R, USPL1, NVL, SEC24A, CBL, CNOT4, RBM48, KLF7, MED1, AMMECR1, GPS2, IL32, PROCA1, RAD17, TIMP2, CLMB, PER1, MLYCD, SP4, SMOC2

Column: pcbi.1010761.s009.xlsx-Epi_GEMs-V2881
Genes (45): DOCK11, BORCS5, STARD4, TSPYL4, BANP, DNAJC13, ADAM17, JAG2, HYPK, TBC1D20, PNPT1, STC1, BBS9, ABI3, EIF3C, KDM5D, TLE4, ATP6V0A1, ZNF319, LAMP3, RNF24, IRF5, LY6K, ZSWIM9, PRPF39, MLLT6, NR4A1, FAABTP, NXPH4, HGS, SUMO4, DNAAF9, MCM3AP, AHCYL2, HDDC3, F8A1, ISG20, DNAAF2, RPS6KC1, SETDB2, SPAST, ZNF394, KIF13B, UVRAG, FBXO21

Column: pcbi.1010761.s009.xlsx-Epi_GEMs-V2882
Genes (45): PELI1, SPEN, ENO2, ZNF25, STXBP5, LRRC75A, ATF2, ANKRD36, DDHD1, RDH10, KDM3A, RAB12, HIPK3, SH2B1, HELB, CAMKK2, CUL9, USP18, ZNF148, MED26, NTRK2, EXOC1, NEIL2, MSRB1, SLC25A45, DEPP1, DENND2C, INAFM2, STXBP6, FYCO1, USP4, TYMP, GAB1, MCM3AP, CCNT1, MTSS1, KAT2B, PURB, ERMP1, STRADB, FGD2, RBM12, SMCR8, RNPC3, DENND1A

Column: pcbi.1010761.s009.xlsx-Epi_GEMs-V2883
Genes (47): ZFAND2A, CSTB, TKTL1, ZNF626, PDE4A, SNX18, MMAA, OTUD7B, L3MBTL4, VPS53, FKBP11, ZNF544, PPM1L, EAF2, CAMK2G, FLT1, MED23, AGO1, UNC13D, INO80B, SCAMP4, ZBTB34, ZNF2, MOSPD2, CD6, LZTR1, ABHD10, RAB27B, TBC1D19, NRIP1, STS, ERCC6L2, CENPC, SIRAL2, CXCL8, UBE2G2, TMED8, CENPM, SPIB, ABL2, CEP120, AP2B1, MT1G, RAMP1, MID1IP1, RFNG, MAU2

Column: pcbi.1010761.s009.xlsx-Epi_GEMs-V2884
Genes (48): CKAP2, SYS1, ST3GAL5, DNASE1, HSPG2, SMIM8, IRAK2, CLEC4A, MOSPD2, ALG6, MTSS1, UBQLN2, OSBPL7, ABCA1, PPM1N, RPGR, TNFAIP2, DIS3L2, TTC33, ACBD4, TIPARP, NTHL1, ARIH1, PBX2, HELZ2, ITPKB, KBTBD11, CLASRP, PHC2, CNBD2, GAS7, STRADB, RALGDS, TRAK2, SELE, ATMIN, DHX8, ZNF875, ASF1A, GPNMB, CGRRF1, ZNF738, CPE, LAMB1, STAT6, UBE2S, AHI1, FAM53C

Column: pcbi.1010761.s009.xlsx-Epi_GEMs-V2885
Genes (47): GPALPP1, LETM2, RAB3GAP1, RIPK3, HILPDA, CCDC191, SPHK2, ST3GAL1, CHKB, MGRN1, ELK3, GABPB2, KLC1, DOCK5, NRF1, FAM24B, MOB1B, FHL3, DDIT4, KDM7A, TAF13, PLEKHG2, ASCC3, DFFB, POLR3E, MINDY2, INSIG1, GRK3, AGPAT3, FAM217B, NFKBIA, NIPAL3, MYCL, PHF7, AURKB, RPS29, AP4E1, KIAA0513, TENT4A, NECTIN4, PCED1A, EFNA5, CNOT11, MGST2, ZFP62, GTF2H2C, GAK

Column: pcbi.1010761.s009.xlsx-Epi_GEMs-V2886
Genes (42): ARHGAP25, GABPA, EXOSC6, GABPB2, PPIC, HECA, RDH5, TAGLN, STMN3, BMI1, RGL4, TAF1C, CFH, C15orf40, GPATCH2L, NCBP3, SLC20A1, SRF, NR2C2, TRIM14, CALHM2, KCTD2, ATR, TAOK1, CFAP20, FAM193A, SLC12A6, TMLHE, ATMIN, BCL2L11, SPRR2G, ZNF783, AGAP9, KLHL24, PNP, CALML3, ETV6, ATG7, CITED2, TSHZ3, EEIG2, KLHDC4

Column: pcbi.1010761.s009.xlsx-Epi_GEMs-V2887
Genes (41): TRIM21, JADE1, CNNM2, GPR68, MBD5, DMTF1, KMT5C, XRCC4, CIART, GALNT11, PILRB, BTN3A3, GNG2, RAB30, BRAF, SETD1B, SLC38A12, ATP6V1E2, GJB6, MKLN1, ADAT2, CAV2, NPW, PLAC9, WDFY1, NR2C1, MTF1, EEF1G, FUCA1, PHF8, ASRGL1, DSC2, DUS2, SERINC5, ERRFI1, STAM, ANGPT2, ZKSCAN1, CHMP6, INSR, CD24

Column: pcbi.1010761.s009.xlsx-Epi_GEMs-V2888
Genes (45): CYP2R1, YJEFN3, SLC30A4, GJB6, ARSG, MASP1, ITGB2, ZNF26, KIAA0586, AP4S1, DENND3, ALDH3B1, SAMSN1, SLC25A36, NPLOC4, ASF1A, KLC1, APBA2, APP, TCHP, MB, GALNT10, GPR82, GXYLT1, PSD4, ATG9B, AP5B1, POLRMT, EP400, DHX30, SPEN, RANBP6, RAB12, SUMO4, MNT, ZBTB26, RRAGD, ZNF267, TMEM191B, PAN3, DTX3L, ADGRG1, SRGN, EPCAM, UBR1

Column: pcbi.1010761.s009.xlsx-Epi_GEMs-V2889
Genes (47): FBXO41, TENT2, HECTD4, GSTP1, ZNF764, TAF4, CTSB, TK1, MTSS1, H4C3, SERP2, IQSEC1, MRI1, RB1, SMC1A, DPY19L3, CPSF2, CCNT2, METTL22, TMED8, SMG7, OAS3, USP32, PAN3, TSC1, STAU2, ZNF84, CLSTN1, ICE2, ZNF526, CXCL12, AMPD3, ASB8, POLG2, TFDP2, TARBP1, ZNF587, PGAP6, GOLGB1, PARP12, CCDC170, GSAP, RNF135, XPA, CWF19L1, PGBD2, PTPRE

Column: pcbi.1010761.s009.xlsx-Epi_GEMs-V2890
Genes (45): BCL11A, TIGIT, CYB5D2, PARP10, TTC22, SPON1, PPM1K, NUDT7, BCO2, INPP5A, MAML3, ABCA7, ZNF181, SIK3, OSBPL10, ZNF267, CTSB, TRAPPC14, EPHA4, AGAP4, DYRK1A, KANSL2, ZNF142, GABPA, EDRF1, ARL8A, SLC51A, VWA1, SPG11, SMARCC2, H2AC8, NAA25, MSR1, RNF19B, GCA, TECPR1, RHOU, N4BP2, EEF1G, GNL3L, DGCR2, DENND2D, CHN1, KCTD13, CRADD

Column: pcbi.1010761.s009.xlsx-Epi_GEMs-V2891
Genes (44): ZNF181, FAM53B, PDPR, ZNF688, PNPLA8, XPO7, CXCL5, TGFBR3, KBTBD3, RFX1, HCFC2, PRSS22, AGMAT, OTUD7B, LPAR2, NBPF12, TPM1, HIRA, TTF1, USP32, MAP3K12, GPCPD1, MSH3, CCDC142, ZNF703, TK2, CCDC159, RABGEF1, PDLIM4, SYNGR1, IL6, SNRK, CHMP7, AGO1, ZNF274, IRAK4, ZC3H7A, SPINT1, IDNK, TSLIG2, SGMS2, KCTD20, TRIM14, ASB8

Column: pcbi.1010761.s009.xlsx-Epi_GEMs-V2892
Genes (48): TFCP2, RBM15, DSG3, SPINT1, PRRX1, KLF7, TAF3, TOGARAM1, SRGAP2C, ITGB8, HEATR1, CXCR6, EML2, DMXL2, DHX34, ZBTB49, CEP57, ATXN7L2, COL1A1, ACAT1, TMEM200A, INTS1, TXNDC11, LHFPL6, WWTR1, AKNA, RAD17, DTX3, KRABD2, NCALD, ANPEP, COL11A1, SLMAP, KLC1, CUL4A, PLXDC2, CNN3, IL18R1, ZNF589, ZNF544, AKAP10, PCNX2, HCFC2, SLC2A11, CC2D1A, LYSMD3, AGAP9, ATF5

Column: pcbi.1010761.s009.xlsx-Epi_GEMs-V2893
Genes (47): ANKZF1, PIBF1, BRD1, RRM2B, AVL9, TRIQK, PUS10, RGS2, ZFYVE26, NCOA7, TPM2, SLC7A5, PNP, SOCS5, TBPL1, FAM169A, ASRGL1, MAP7D3, ICE2, TSPYL2, PPP1R3B, SLC9A8, UQCC5, MLYCD, ZNF397, NCK2, MAPRE2, GPC3, ICA1L, RPL23A, RLF, C2CD4B, ABCA1, ADAM15, PHKG1, NECTIN2, ECE1, FBXO32, PPFIBP1, SLC25A45, AKAP12, MIGA2, SMURF2, ATP11A, METTL18, ZBTB40, CCL2

Column: pcbi.1010761.s009.xlsx-Epi_GEMs-V2894
Genes (39): SPARCL1, MED1, FCF1, ASB1, TMEM191C, LMTK3, PRSS27, RPS3, CIDEB, NDST2, OAF, JAK2, CAVIN1, NUDT7, ALDH1A3, GOLGA4, LMBRD2, MMGT1, AK5, ULK4, SGTB, EML4, NUP58, LRBA, ARL5B, PRKD3, PPP2R5E, F3, ARHGAP27, PROSER3, USE1, NEO1, ZNF736, RUBCNL, BIRC5, CYB5R5, IP6K1, SH3YL1, ARL8B

Column: pcbi.1010761.s009.xlsx-Epi_GEMs-V2895
Genes (44): THUMPD1, WDR11, ERMAP, TRIB1, SERAC1, CDK11B, PBX2, SLC25A35, CYSRT1, USP24, UQCC5, CXCL8, IGFLR1, MED26, STX3, PTPRE, ICAM1, EZH1, ACTA2, NICN1, PPP1R12B, CRLF3, SIMC1, ZHX2, ATXN7L1, PRKCA, HTRA3, RRAS2, DNASE1L3, PTBP2, HMGCS1, HNRNPLL, SMIM5, ARB2A, PIGB, IKBKE, FBRSL1, SEC24D, H1-2, OTUD3, H1-3, SMCHD1, SAP30, STEAP1

Column: pcbi.1010761.s009.xlsx-Epi_GEMs-V2896
Genes (44): DDI2, DENND4B, ACAT1, ZBTB7B, C15orf40, ZNF765, MAP3K1, RABGAP1, GK, RNF169, PAPOLG, POGK, GK5, TMEM144, POU3F1, ZNF786, AFTPH, RSAD2, CNOT10, RPUSD2, N4BP3, XYLT2, GNG8, AEBP2, CES4A, ZNF420, ZNF429, BCL2A1, TAOK2, GPR171, IER5L, SPHK2, PTPRG, NPIPB15, CCDC126, AKT2, PRRT2, AKR1B10, SMARCA2, GCH1, NAMPT, ARL17A, ZNF529, SPOP

Column: pcbi.1010761.s009.xlsx-Epi_GEMs-V2897
Genes (46): SSX2IP, EPS8, TUT1, DDI2, RAB33B, TRAF5, BACH1, RBM43, PHAF1, SLC16A3, SYNE2, MAN2B2, GNG8, COMP, APOL1, DDHD1, TMOD2, GOLGA8B, S100A13, NAIP, ARRDC3, SNRNP48, HEMK1, ZNF548, PPM1F, CDAN1, CEBPD, DEFB1, KIF13B, RSAD2, SRBD1, CPSF2, SNTB2, HEG1, CA5B, TMCC1, MZB1, SARM1, HMGCS1, DDX51, ARHGEF3, ALDH1A1, PIK3C3, MAPK8IP3, CTBS, ZNF512

Column: pcbi.1010761.s009.xlsx-Epi_GEMs-V2898
Genes (45): EGLN1, SLC16A6, ATP6V1E2, ZNF217, C1orf174, ZBTB40, FRAT2, TSHZ1, DTHD1, ZNF780A, BEX4, SDR42E2, RPL7, TCTA, BCOR, PHTF1, ASPM, ASTE1, LYN, MICAL2, PIGG, SERTAD2, ANKS3, VTI1A, ATXN1L, ZNF181, TAF6L, POC1B, TSGA10, BACH1, NOP9, DENND5A, SPEN, ZNF8, UVSSA, LIPT1, SDC4, ARMC7, AKAP11, PPM1F, AP4S1, COL7A1, PTPN12, BEX2, ARMCX5

Column: pcbi.1010761.s009.xlsx-Epi_GEMs-V2899
Genes (43): CLDN3, HENMT1, PDE4A, SPINT2, CLDN11, LIMK1, CAPN15, CYB561D1, NUP214, ZNF518B, ASTE1, XYLT2, DFFB, EZH1, NINJ2, C2CD4B, ZNF707, ZNF316, TDRD7, CCDC28A, QTGAL, MICAL1, IFT38, FASTKD5, TTC31, YTHDF3, CREB5, TMTC1, SLC20A1, NEIL2, FOXN2, KLHL2, FANCA, CBL, TTF1, APBA2, TCEANC2, ZHX3, GDAP2, MAP1B, TBC1D25, SLC71A2, ZNF480

Column: pcbi.1010761.s009.xlsx-Epi_GEMs-V2900
Genes (44): SIRAL2, RFX7, TTLL4, RERE, ZNF101, NCBP3, FEM1B, TUBGCP4, AHCYL2, JAK3, ABR, ASNS, TNKS, PPTC7, ATAD2, HEY1, ZNF451, FOSB, H2AX, SEC24A, TIGIT, CATSPER2, SLC17A5, ADAM12, ZNF121, RBM22, PCDH1, AP1S3, RAPGEF1, ZC3H6, TDO2, POU2AF1, DENND4C, PAPPA, SKIC3, ALKBH6, UVRAG, ZSCAN5A, HEXIM1, SLC35E3, APOM, HDDC3, C5orf22, SAMTOR

Column: pcbi.1010761.s009.xlsx-Epi_GEMs-V2901
Genes (47): MTF1, TDP1, AK9, STMN3, CNTNAP3B, MED26, TNNT3, SPG11, CYGB, KIR2DL4, NBAS, NBR1, LRIG2, ALPK1, GCSAM, H1-0, ARL4A, BAZ2B, SZT2, TOPORS, CYP24A1, S100A7, PPIL2, ZNF461, MYL5, CEP250, ZNF880, KMT2D, VAMP1, HUS1B, OASL, TMEM154, SLFN11, ZNF514, SHLD1, KLF10, PRKAG2, FAM8A1, PPP1R3E, ZNF264, APLNR, HMG20A, RNPC3, CCL21, MANBA, AKAP7, TRPS1

Column: pcbi.1010761.s009.xlsx-Epi_GEMs-V2902
Genes (49): ALG11, DCAF1, CLIP4, IL6R, HERC6, STRN3, TTPAL, NEU1, ZCCHC3, CCR6, PREX1, SGMS1, EXOC8, LYN, ITGA5, SQLE, VAV3, FBXO3, KANK3, ATAD2, KLHL21, KLF9, LILRB1, ATM, TRIM73, CYP27A1, SPAG9, TNIP3, COA6, SNAI2, NOP9, KLHL3, ANKRD49, CKAP4, ZHX2, VAV1, XPO4, ZNF124, DGCR8, OXR1, INTS1, DIS3L2, AGA, MAN2A1, PHC1, MBTPS1, FOXO3, MED23, MYOM2

Column: pcbi.1010761.s009.xlsx-Epi_GEMs-V2903
Genes (42): ARFGEF1, ARHGAP17, POLD4, PHF3, ANKHD1, FHL1, CDK6, KLHL3, CHSY1, ACP6, POLM, TAFA2, KANSL2, MAL2, TDRD9, IFIT3, BTLA, H2AC8, ZNF410, MLLT11, NEDD9, PLEKHH2, ARHGAP27, ZNF628, SMIM8, NEDD1, SLC24A4, ERGIC1, SPINT2, SELP, FBXO32, GGT5, FBXO28, ZNF721, NOTCH2, CDK10, ALG11, BRPF3, ZNF747, MMP1, CFD, ARMH3

Column: pcbi.1010761.s009.xlsx-Epi_GEMs-V2904
Genes (43): MYL1, EIF5A2, CDKN2D, MDM4, VRK3, UBE3D, DNAJB1, SPRR2B, USPL1, EVI5L, ATP1B3, MCM3AP, AGO3, ENPP5, APOBEC3F, DNAJC27, ZNF432, LIF, KANSL1L, FAM221A, RC3H2, PURB, DIPK2A, KYAT1, ATF2, SERPINB13, SLC2A11, CBFA2T3, CCDC136, NAA40, HDAC7, TSHZ2, VMO1, RTN1, CRADD, TUBB2B, MYCL, RNFT1, SMPDL3A, ZNF217, ZBTB40, VAMP1, ID1

Column: pcbi.1010761.s009.xlsx-Epi_GEMs-V2905
Genes (40): JADE1, XKR8, CCL5, DHFR2, FBXO33, ZNF689, KRT5, EHMT2, TMCO6, KRT14, APOA1, FIG4, BBS9, IL1RAP, KLHL25, SHPRH, TARS3, CPSF2, MAL2, COX18, LAG3, TSC22D1, UBR2, SLC2A13, CYRIA, ATP11B, PWWP2A, CDK1, SFT2D2, PDK3, PRR14, PPIP5K2, RBM33, OSBPL5, TMEM167B, RNGTT, TMEM41B, STXBP5, POLL, CENPT

Column: pcbi.1010761.s009.xlsx-Epi_GEMs-V2906
Genes (45): RCHY1, BPGM, ZDHHC6, MFSD8, KLHL27, MIOS, GCH1, THADA, EBI3, MT2A, THUMPD1, SNCA, TRAF5, GPR35, SLITRK4, SETDB1, OTUD5, ZNF227, ZNF33A, H2BC11, PGBD4, TENT4A, CDS2, ACSS2, SSBP3, RSAD1, KICS2, CTSO, PHF21A, SMPDL3A, TOM1, GLMN, ZDHHC1, SIGLEC5, SNX14, PLPP5, DGAT2, NQO1, ZCCHC10, ASXL2, PPM1F, ZNF254, NIPAL3, ALPK1, SUZ12

Column: pcbi.1010761.s009.xlsx-Epi_GEMs-V2907
Genes (46): AKAP7, TAOK1, FBXO21, SPON1, CIART, ECE1, PNPLA6, RAB2B, KLHL17, NCOA2, LRG1, MED13, ZNF12, CHD7, TTYH3, TMPRSS2, ZNF514, FCHSD2, ZNF506, SGMS2, WDR54, KANSL2, EMCN, TBC1D19, SSBP3, NPW, PCDH1, METTL4, DNAJC13, PPP1R10, PTPRG, CBX4, TBC1D24, ANKRD13A, PLAGL2, ZCCHC24, ZNF736, WDR27, EMSY, CEMIP, PLIN2, PRSS22, PRPS1, H3-5, ZFC3H1, RAB27A

Column: pcbi.1010761.s009.xlsx-Epi_GEMs-V2908
Genes (43): CHRNE, ZCCHC3, SPNS2, FMR1, YJU2B, SLC18B1, RNF24, PTPRO, GTF2B, JADE1, RNF44, IPMK, LAPTM4A, OPN3, PILRB, KIF3A, TRMT2B, CRISPLD2, TASOR, MYC, DENND6B, DCUN1D1, PATZ1, PHF21A, TOM1, GARRE1, SCAMP4, CHKB, RARRES2, ID3, TMED8, KLF12, NAA16, PAXIP1, ARSG, BRCC3, ZNFX1, ARHGAP12, EXOC1, SEMA3C, SNCG, PIGM, ITGB6

Column: pcbi.1010761.s009.xlsx-Epi_GEMs-V2909
Genes (45): USP33, MXRA8, CHST15, PLCG1, OLFML2A, DIP2B, CCDC9, KRT14, LENG8, PARD6B, ZBTB7B, SNED1, POFUT2, FOXJ2, HCFC2, CNOT8, ZNF230, NR2F2, CIITA, COL17A1, H2AC20, CSGALNACT2, NEO1, AMDHD2, FOXO3, RAPGEF2, LIMS2, TFDP2, ATG16L1, USP53, ARL17A, STARD3, MED16, ASB7, NINL, LTC4S, TANGO2, PIK3CB, ARFGEF1, ABCB7, VAMP4, CWF19L2, TBCD, EBI3, SLK

Column: pcbi.1010761.s009.xlsx-Epi_GEMs-V2910
Genes (45): AP1G1, HOXD9, PPIC, RNGTT, CPE, NUAK1, MAST4, PYROXD1, GBP3, DDX39B, SPAG9, GGA2, APH1B, INPP5B, BGN, GALNT1, USP18, RUNX3, IGIP, PEX39, SDR39U1, APOL1, CLSTN1, MARF1, SAXO6, EMSY, RCBTB1, ZNF184, RAD51D, NAPEPLD, TLR10, GATAD1, ZNF236, PHF3, WDR5B, PDK1, ZNF611, TANGO2, ANKRD37, DICER1, EBLN2, SETD5, UBE4A, AGPAT3, ATP9B

Column: pcbi.1010761.s009.xlsx-Epi_GEMs-V2911
Genes (45): SKIC2, CSGALNACT1, IER5L, TMEM62, PIGB, DERL3, SC5D, ECE1, PPP1R35, GPR137B, PCDH12, MEF2A, XBP1, SRD5A3, FRS3, CLDN7, TBCCD1, ITPRIP, SETD4, SMG6, SLC43A2, ZBTB4, SPIN4, PFKFB3, ZNF816, ZNF410, WNT5A, HTRA1, SLC25A44, ZNF212, YJU2B, EXOSC6, NBPF12, EXOC2, FAM53B, ZNF526, LCOR, DNAJC16, PIAS2, TRAF3, RASGEF1B, BCOR, NBL1, ZNF587, S100A8

Column: pcbi.1010761.s009.xlsx-Epi_GEMs-V2912
Genes (43): KDM3A, MYBL2, SWSAP1, LSR, LTB, TREM2, ZNF267, CSNK1G3, RFTN1, SDR16C5, PDE12, GALK2, CYP24A1, TMEM167B, MAP4K5, ATM, ZNF551, USP19, DUSP6, TTPAL, RC3H2, LATS1, SMCHD1, YTHDF1, MPP1, BIRC3, SAMTOR, CLN8, CLASP2, CEP290, SYCE1L, GATAD2B, ATG9A, PPP1R9B, SLCO3A1, SLC71A2, C3orf62, FCHSD1, ZBED6, IL33R, ALG6, POGLUT1, HEATR1

Column: pcbi.1010761.s009.xlsx-Epi_GEMs-V2913
Genes (44): MAPK14, MB, FANK1, OSTM1, WDR83, PABIR2, FGD3, ANKRA2, ZNF557, ADAP1, NPEPPS, ASTE1, KLF4, ERAP1, PSTPIP2, ANGPT2, STK26, SYNE2, PRR5, MORC3, OLFML2B, ZBTB18, GPR82, CD93, KIAA1328, DOCK11, GABARAP, CCP110, ZNF236, CNOT4, CBFA2T2, APMAP, SFXN3, CDS2, PIK3C3, ECM2, TOGARAM1, PUM2, SIN3A, MAL2, GALNT11, ETFBKMT, SLPI, TRAK2

Column: pcbi.1010761.s009.xlsx-Epi_GEMs-V2914
Genes (43): WHRN, MAP1LC3A, AGA, FGR, TMEM40, STAC3, TOP2A, PLCXD1, CRLF3, IL4I1, RFWD3, NECAP1, VWA1, FBXO44, C1orf56, EIF5AL1, FBXO9, ARID2, SMURF2, PPP1R14A, TRAF3, YTHDF1, HMOX1, CEACAM1, ABHD17A, BRD3, ZNF121, ZNF790, CSF3, MED13L, DPY19L3, SLFN12, SUPV3L1, MRI1, LRRC14, DCP1B, CES4A, CBX7, ZNF282, GUCY1A1, ZNF783, GMEB2, TXNRD1

Column: pcbi.1010761.s009.xlsx-Epi_GEMs-V2915
Genes (40): PAFAH2, PRCD, CRADD, BCL6, BPGM, GATA3, VMAC, GATAD1, KLF16, KIAA0319L, LYAR, CIC, EXOC6, IRF2BPL, REV3L, NSUN5, GPX1, ZFP14, MSI2, MMP2, SARDH, CCDC191, TYW5, SLK, STATH, SETD4, CHST2, RNF216, VRK3, LIMS2, COL7A1, CCN1, USP20, GSR, PTGIR, SF3A2, METTL18, ZFP91, DNHD1, ARB2A

Column: pcbi.1010761.s009.xlsx-Epi_GEMs-V2916
Genes (45): BLOC1S3, KRT6C, TBK1, SLC7A6OS, METTL4, BLNK, MAN2C1, RNASEK, SPINK5, CAMK1D, HARBI1, ETV3, ELK4, FUT8, CD69, DGCR2, QSOX1, POLR3E, GOLGB1, TAF1A, TRIM35, RPRD2, MTMR6, INTS6L, ARNT, OSTM1, GTF2IRD2, ZDHHC6, KLHL27, TRIM23, ZNF107, POLL, SLC2A1, NUDT19, EPC2, PMCH, ZNF587B, ITM2C, ARHGAP24, INSR, RAB27B, PLOD2, NR2C2, NOL4L, ATXN7L2

Column: pcbi.1010761.s009.xlsx-Epi_GEMs-V2917
Genes (41): HPS3, HFE, MAP9, AP1AR, KAT6A, TET2, HENMT1, KRT86, EPCIP, NAA25, NF1, NOMO1, SPN, NPDC1, CLK4, ITPR1, CCL11, KDM4B, PGBD4, CCDC14, PLCB1, ACER3, SLC9A6, CEP295, ZNF891, POLR2M, MRI1, FBXO38, CKLF, USF3, UNKL, FSTL1, RAPGEF1, KDM6B, KAT6B, SLC2A11, KRT6C, RFNG, SS18L1, IRF5, HERC5

Column: pcbi.1010761.s009.xlsx-Epi_GEMs-V2918
Genes (45): CYBRD1, ACER3, RNF122, FEZ1, UPP1, TRIM52, NCR1, RPRD1A, WASHC2C, PCYT2, NOP9, UBE4B, ZNF687, RAB2B, ADM, AGO2, CSNK2A2, PPP1R14A, NFATC1, HES4, AKAP10, GDAP2, TMEM131L, MCRIP2, CDH13, NOCT, SLC39A9, NOMO1, TNRC6C, MROH1, HPS1, STIM1, POLRMT, GPCPD1, GRN, TOP2A, AGPAT3, APC, PHAF1, VAV3, ZNF707, NOL9, CALCOCO1, KIF22, FAM221A

Column: pcbi.1010761.s009.xlsx-Epi_GEMs-V2919
Genes (44): NAAA, NR2C1, CRY1, ULK3, MYLK, GOLM2, CAMK2D, ZFYVE16, TCAP, EGFL6, STAG3, STRN4, HEXD, RCN3, PIGM, DPY19L3, KBTBD2, TFEB, CDS2, DNAJC16, FAM8A1, MYB, ZNF502, KCNE4, INTS6L, ARHGEF11, RAB20, SOS2, TMCO6, ABCB7, ZSWIM4, RAB27B, ZNF699, RAB11FIP1, NAP1L5, RPS3A, NSF, TDP1, ARMC7, PRKACB, ZNRF1, USP33, NUP160, SCAF4

Column: pcbi.1010761.s009.xlsx-Epi_GEMs-V2920
Genes (47): SAXO6, ADARB1, CLDN7, MAU2, REXO1, ZNF101, ADPRH, KLF8, FHIP2B, CAPN15, DOK3, POLR3E, SPATA33, DLG1, TMEM87B, STAP1, SNTB2, RUNDC1, DYNLT2, MRPL38, MEGF9, AGR2, AFTPH, AP3S2, ZFAT, HPGDS, NEK9, PGPEP1, ZNF568, ARHGAP1, BCL11A, RXRB, DUSP18, IL6, ZZEF1, ANGPT2, CCNY, CHRNB1, TCAF2, CSNK2A2, PANK3, PHF21A, SPATA2L, FAM43A, THAP2, PAPOLG, IRAK4

Column: pcbi.1010761.s009.xlsx-Epi_GEMs-V2921
Genes (45): ZNF506, ZNF2, IL9R, NADK, ADA, MAP3K7CL, CAPN3, PUM1, OSBPL11, CEP192, ORAI2, JAZF1, TOR1AIP1, PRXL2A, JUN, ACYP2, STX1A, FANCA, SMYD4, LIF, EOMES, VAMP4, FBXW4, APOLD1, E2F5, SBNO2, EGR1, ETV6, STARD9, RGS1, EXOG, OTULIN, DENND4B, S100A6, SELP, CFL2, TFE3, SGMS2, SLC43A2, SMAGP, NHSL2, GPR68, ZFP82, ZNF703, PARP16

Column: pcbi.1010761.s009.xlsx-Epi_GEMs-V2922
Genes (46): IGSF22, RRAGB, TTL, PTGER4, TIGD1, PPM1A, L1TD1, DUSP28, ZCCHC3, DPY19L3, PACSIN1, VPS54, MYSM1, CRYZL1, RNF135, GADD45B, ATE1, ADAMTS4, ITGA5, U2AF1, SLC33A1, ANKFY1, TPCN2, NUDT16, RPS27, TRAF5, ZNF587, RGP1, FRMD4B, CASD1, BRPF3, TPK1, METTL22, SLC2A11, STAM2, TSPAN4, AP3M1, ELP2, DGKE, GNB4, FCHSD2, CYB5D2, ZNF770, CLN3, SHLD1, SPTLC2

Column: pcbi.1010761.s009.xlsx-Epi_GEMs-V2923
Genes (44): HBEGF, ZNF384, CWC25, ETFBKMT, PERP, NSMAF, VCL, PNPLA2, SCYL3, DAPK1, SLC6A6, ZNF665, CLEC11A, TFEC, OGG1, ZNF626, AGAP2, XPO7, KLF7, IGFBP3, CDKN2D, LIPA, BATF3, RNF138, MRI1, ARK2N, SCN1B, ZDHHC21, ZNF394, FRAT2, AKAP5, C6orf136, MEPCE, KDM3B, ATXN2, EXOC2, FBXW7, OLFM2, CRYZL1, CLASP1, IL13RA1, NATD1, KIAA2013, RNF38

Column: pcbi.1010761.s009.xlsx-Epi_GEMs-V2924
Genes (43): CCN1, GAK, ABRAXAS1, PDZD4, DUOX2, LATS1, MSL2, SMPD1, POLR1F, SETD5, CPD, CMPK2, IKZF2, LIMD1, AVL9, SPINK2, RHBDD1, SLC22A15, TMEM245, MED17, POGZ, PBX2, MTMR6, ZNF669, DEFB4A, TAGLN, CFL2, RIGI, ZNF276, RASA4, RAB11FIP1, RBM10, ZCCHC24, USP24, ARHGAP35, PAXIP1, COL17A1, CBR4, ZNF266, GARRE1, NUP98, LIPA, INPP5F

Column: pcbi.1010761.s009.xlsx-Epi_GEMs-V2925
Genes (41): ZNF688, CSNK2A2, PLBD1, SLFN11, TNNT3, ZNF12, MCOLN1, MTREX, ARB2A, S100A16, SNTB2, RPRD2, COG5, SPOPL, OTUD5, DCP1A, IKZF2, C5orf63, ZNF136, FIZ1, ATP13A2, RBSN, FANCA, MTSS1, MED13L, TNNC2, REXO1, SFSWAP, FRY, SNAPC1, RXRB, SDR16C5, APOLD1, LRRN3, ANKRD28, ADAT1, B4GALT1, ATP5MGL, ZNF292, LIPT1, FNIP2

Column: pcbi.1010761.s009.xlsx-Epi_GEMs-V2926
Genes (42): GALK2, TBX1, ADHFE1, CRYZL1, ZNF251, TGFBRAP1, USP19, MCM7, ZNF571, ME2, KBTBD11, SETDB1, MED26, MCM5, MAP3K7CL, CAPN12, TUT7, NFKBIB, NISCH, IL1RN, MALT1, EAF1, P2RY14, GBP1, INTS3, ELMOD3, BAG3, MCF2L2, SOCS7, SIGLEC7, RETREG3, ST3GAL1, RELL2, SMYD4, SDC1, CES2, PCED1B, PIGA, SMG5, SETD1A, ING1, NPIPB5

Column: pcbi.1010761.s009.xlsx-Epi_GEMs-V2927
Genes (45): TSHZ2, ZNF585B, EID2B, LGALS3, TRAPPC5, H3-5, CCNG2, SNX22, HMG20A, KDM5D, KIAA0232, TRMO, TCEANC, KBTBD2, VPS13D, ZNF101, RIT1, H1-4, ITGB8, PHAF1, HSPA2, GMPR, NCKAP5L, ZSCAN26, PGD, CLDN1, VPS37B, SMOC2, UNKL, MAFF, DENND1B, TLR10, CCAR2, CDS2, ARSD, CTBP2, ATF5, SELENOM, CMTR2, ZNF605, LRG1, EIF5AL1, PWWP2A, PCNX2, SLC25A20

Column: pcbi.1010761.s009.xlsx-Epi_GEMs-V2928
Genes (43): TVP23C, ZNF222, ATG13, KLRB1, CKS2, STK32C, TMCO6, VPS53, ATP6V0A2, SLX4, SLC39A8, PTGER4, MYL11, CUL3, MACIR, NPRL3, BDKRB2, RNF138, GSDMB, VTI1A, CCND2, CYP1B1, CEBPA, APOOL, GABPA, IRAG1, QRICH1, MT1H, C1R, GAK, YTHDF1, CEP192, OMA1, PRDX1, NOL4L, USP36, OPA1, FBXO32, PACS1, SDR42E2, CRTC3, TLE4, GTPBP1

Column: pcbi.1010761.s009.xlsx-Epi_GEMs-V2929
Genes (46): NRG1, GTF2H2C, CALCOCO1, THAP12, CNOT10, ASPHD2, ARL17B, PTPRG, TAMALIN, SEL1L3, NPTN, AMPD3, SLC7A5, CXCL13, AP4S1, CKS2, COG3, RIPK3, ZNF586, SLC35A1, FAM110A, KIDINS220, ATXN1L, ABCB7, MEPCE, EHMT2, PHC3, SMAD1, H2AC20, DHX34, GOLGA8A, SPRR2E, GPR137B, ZNF548, SC5D, RUBCNL, YJEFN3, ATP10A, TMEM131, TUBD1, TEP1, LARP4B, MRNIP, MBD2, MYL1, PTBP2

Column: pcbi.1010761.s009.xlsx-Epi_GEMs-V2930
Genes (41): XPO4, RAB24, PI3, WDR11, FSCN1, GBP1, UGCG, AGFG2, SLC35A1, EAF1, SHD, EML2, AMPD2, SLA2, ERAP1, ZBTB44, ZNF708, FAM199X, TMEM191B, NPL, PPP1R12B, EFNA1, BTN3A3, LMBRD2, CUL5, CEACAM1, UVSSA, SAMD9L, AKAP7, IFI44L, DUSP18, SNAI2, MDM4, PMS1, RANGRF, DYNLT2, GAB1, UBE2C, C5orf63, GADD45G, RFWD3

Column: pcbi.1010761.s009.xlsx-Epi_GEMs-V2931
Genes (42): CISH, MIOS, BLTP3B, RPAP1, ADAM19, KRT81, R3HDM1, ACAP3, CTC1, CHST13, SH2B3, ELMO2, TPCN1, SP3, IL11RA, SEL1L, TCIM, KCNMA1, NFYA, PIGG, CAPN3, TEPSIN, EPC2, TBX1, AGAP2, S100A16, FRMD4B, ALS2, ITFG2, LAYN, MTSS1, ZNF274, ZRANB1, ULK1, TIAM1, TTC12, IPO8, HIC2, DYNLL2, SLC30A4, CD55, PARP4

Column: pcbi.1010761.s009.xlsx-Epi_GEMs-V2932
Genes (43): KIR2DL4, PDE7A, STK11, AUTS2, ZNF641, VPS53, WDTC1, MTHFSD, TMED5, KLF9, HYAL2, TYW5, PRDM15, GPR84, SUCO, IL33R, ZNF142, RPS6KB1, EDEM1, YLPM1, EXOSC6, ZNF699, RNF103, ZNF707, FEZ1, NMT2, BLVRB, NLRP3, ZNF280D, ZNF44, NOCT, TEP1, HOXB3, FGFBP2, AKAP8L, RCBTB2, GM2A, TANGO2, LAMP3, APOBEC3G, CEACAM5, ZNF296, MYO7A

Column: pcbi.1010761.s009.xlsx-Epi_GEMs-V2933
Genes (45): RXRB, TRMT10C, WDR54, CDC20, KIAA2013, GPR65, VIPR1, PPP3CB, ZCWPW1, SELENOO, RABGAP1, NBPF19, METTL15, SCYL3, RAB27A, CD52, MYO6, CCDC18, TASOR2, PLBD1, APLN, CMTM8, CCDC88A, POC1B, NT5C3A, NFIB, TIPE1, LY75, MALL, SNRK, ZMYND8, ZNF276, OTULINL, GABARAP, COL8A1, TMEM131L, IFITM1, PRRC2B, ACP6, POLR2J2, RASSF3, TCHP, NSMAF, RC3H1, ZNF230
